Source: Rummagene, which extracts columns of genes from supplementary tables. Genes are given as human symbols even where the study used another organism, and not in the table's order.

Genes (12): AGO2, CYP11A1, CYP17A1, DGCR8, DNMT1, DPPA3, DROSHA, GATA6, LHCGR, NLRP5, XPO5, ZAR1
Column: pone.0110683.s003.docx-0-GAPDH
Caption: (DOCX)  Click here for additional data file

Paper: PMC4199720
